Paper: PMC10646113
Source: Rummagene, which extracts columns of genes from supplementary tables. Genes are given as human symbols even where the study used another organism, and not in the table's order.

Column: 41467_2023_42056_MOESM4_ESM.xlsx-S4-Upstream_Regulator
Caption: time of sampling as the biggest factor separating the samples (Fig. 4b). Analysis revealed **1**  Supplementary Data 1 to 12
Genes (96): RXFP2, CASR, DDIT3, HEY1, GLS, PPARD, PFDN6, TET2, SLN, MYCBP2, ASGR2, PDE3A, TCOF1, ZC3H14, RCHY1, ONECUT1, PRKACA, CRY1, ABCC9, CAMKK2, SKIL, GRIN2B, ACOT11, SF1, KMT2D, NUPR1, PTP4A1, ESR1, OSGIN1, TSPYL5, NFYB, MAP1S, FOXO1, MED30, RICTOR, METRNL, PTPRT, MYH11, KCTD11, APP, KDM5A, TP53, COL4A1, TRPM8, CST5, FOLR1, UBQLN1, KCP, GPR183, PTP4A2, MKNK1, BDNF, NTRK3, BMAL1, CD38, RB1, FLT1, TFEB, UCP1, PURA, PER2, XBP1, DBH, MAPT, NR4A1, RHOJ, SDC2, TOP1, LCMT1, ERG, TFAM, E4F1, RAB1B, TRIB3, CRY2, SSTR3, CLOCK, PLCL2, STAT4, NPAS2, ACVR1C, IPMK, NRF1, HNF4A, FMR1, ACOT13, SGPP2, ARHGEF12, NEK6, EIF2AK3, PLK2, PDE4D, PER1, MMP3, NRIP1, LONP1

Column: 41467_2023_42056_MOESM4_ESM.xlsx-S6-Upstream_Regulator
Caption: time of sampling as the biggest factor separating the samples (Fig. 4b). Analysis revealed **1**  Supplementary Data 1 to 12
Genes (629): ELAVL1, USF2, PGF, PIM1, C5AR1, SMYD3, PPARG, TGFB1, ATP8A2, ESR2, ACE2, CDK5, BMP4, PTH, AKT1, PTF1A, CDKN2A, AURKB, BMAL1, NR0B1, TAF4B, TP53, SLC29A1, KNG1, IL21, E2F1, TSC2, CYP2J2, OXT, FBXO44, UBE3A, PTX3, TRADD, GAST, POMC, MELK, IRAK4, SUPT5H, PRKCE, NFKBIA, ANKRD13C, JAG1, EED, TLE1, AGTRAP, NCOA1, NFAT5, S100A8, MAPK1, AMOTL2, MAD1L1, FGF10, AGTR1, FGF1, CREM, ATIC, KDM1A, ELF4, IL6, FBXO32, CRY1, SMAD4, IDO1, NAMPT, INHBA, CHUK, IL24, PADI2, MAPK11, TOP3A, IL4, TOPORS, STAT3, SYK, LTF, SOCS3, GATA3, HIF1AN, CDX2, PTGER4, ANGPT2, SPIB, EPHX2, HMGB1, IGF1, BTK, IL13, CBX5, IL23A, TCF7L2, TUG1, SMARCA4, MTDH, NKX2-3, EFNA5, LEP, MAPK3, PRDM16, IGFBP4, GNRH1, NR1I3, CSF2, ADRB3, KLF6, IKBKG, MYD88, TGFBR1, TRB, ESR1, IL3, AMOTL1, DUSP6, MED1, NCOR1, LHX1, PTK2, MSI1, MOV10L1, CDKN1A, TAF4, RELA, PGR, GLI1, PIM3, SRC, TRIM21, NR3C2, HSPBP1, CAMP, SRSF2, TNFSF13B, NR4A2, ANGPT1, DRD2, ZNF281, CEBPD, TFAP4, IL17F, TCF4, GDF2, HMOX1, ID1, NFATC2, MXD1, SLC13A1, TNF, BACH2, MYOG, ACTL6A, TLR2, MAP3K7, RABL6, GPX1, TBX1, NRG2, LGR5, ACIN1, HEY1, BNIP3L, FAS, CBX2, CREBBP, GATA4, RIGI, ASGR2, MAP2K4, ASCL1, IBTK, CYP3A4, CHEK2, VEGFC, SOX1, TBXA2R, HDAC5, XDH, CAT, TRAF3IP2, CYB5R4, ECSIT, INHA, BAG1, TGFA, STAT6, USF1, DIO2, NOS2, KISS1, ZNF423, CAMK4, DPH5, BRD2, ABCC9, LTBP1, REST, SELPLG, IRF7, NEDD4, CREBZF, IL2, PCYT1A, FSHR, P2RY2, SLN, SART1, PTGS2, GNL3L, GAB2, HIPK1, IL25, TICAM1, PIERCE1, TAL1, IGF1R, SOD2, UCP1, ARRB2, RBX1, SYVN1, TCF7L1, TP73, NR4A1, ELOA, CEBPB, NCOA3, AFP, TRIB3, EIF2AK3, RARB, NRIP1, APOA1, FNIP1, TRAF6, WNT11, KCNE3, ZBED6, ITGB1BP1, RHOC, IL6R, EP300, TRPV4, F2, PIK3R1, ATF1, FGF2, TLR7, MMP1, SP1, YWHAQ, EEF2K, USP37, LY6E, GRPR, BACH1, PLK1, TDO2, ARNT2, ATP6AP2, NR2F1, CHD4, PRAME, FZD9, PRPF19, GIPR, TGFB2, FGF7, PDE3A, NOS1, LETMD1, CD5L, PRKCI, SMARCB1, GMNN, PYHIN1, TFRC, CSF3, AGT, KLF5, KCP, ZBTB17, HOXA10, NRAS, PCBP2, RBPJ, EDN1, IFNL3, VEGFD, MYOC, SLC16A2, SH3GLB1, IL17C, SLC3A2, CRABP2, PRDM1, ESRRA, ROR2, ING4, KMT2D, TRAP1, CTSG, MYOD1, RIPK2, PTHLH, NLRP3, ACVR1B, CTSB, IFNB1, ARHGDIG, PTPN11, BDKRB1, TET1, THBD, DEK, AMOT, ALB, SOX3, HNF1A, OSM, PCDH11Y, SERPINF1, RNF34, IKBKB, CHCHD2, RARG, RNF20, PSEN1, LPAR5, SNED1, PRKCD, DNAJB4, PRKD1, VDR, IL36A, EIF2AK4, SI, SP3, RHOA, CRY2, TXNIP, JUNB, IGFBP1, NUMBL, FGF9, NUPR1, PARP1, TSHR, GNAS, TREM1, MSC, WWTR1, IL1A, IL9, GLI2, GSK3A, POU2F2, SIX5, ZMPSTE24, NR1H2, COMMD1, ALDH2, MAP3K5, FGF21, HIF3A, HES1, YBX1, CHRNA4, HAS3, CLOCK, DOCK8, LIF, MAPK9, MAP3K8, ZBTB20, STAT1, LPAR1, CD24, NR6A1, CAMKK2, PNPT1, MMP9, CD44, SASH1, KRIT1, NKX2-1, BDKRB2, C5, MAF, KDR, CD40LG, PLAU, LHX2, COL18A1, DUSP5, PPRC1, PAX3, MET, P2RY14, NUMB, ITGAV, ZIC3, NFKBIZ, EGLN1, FEV, ZNF217, IL33, IL1RN, EGR1, SOX9, FSCN2, SOX2, TNFSF11, KLF2, SP100, RRM2B, FOSL2, DNMT3A, SAT1, BDNF, BSG, IKZF1, TP63, STAT5A, IGF2, POU4F1, TLR9, LCN2, CCN1, PTPRJ, ID3, FOXO1, PROK1, ATF4, RNF2, DNMT3B, VIP, EGFR, FOXC2, GCG, EIF2S1, E2F3, IL7, HBP1, SLC2A5, MTOR, SQSTM1, PPARD, MADD, IL18, ACOT11, NME2, KLF4, PTPRE, TTN, RFFL, VHL, ITK, SIM1, GP1BA, NR3C1, CARM1, NDP, SGPP2, ID2, NR1H4, SOX8, HIF1A, RNF126, DDIT3, VCAN, FADD, NFATC3, F2R, TLR4, TNFSF12, INS, ZBTB7B, MITF, HIPK2, MYB, MAPK14, NEDD9, TRIM24, GNA14, STAT4, AQP1, FRMD6, S100A4, AIP, RARA, BRD4, RACGAP1, FOXO3, ERBB2, TET2, EGF, EPHB4, ETS1, AR, NLRX1, ZFP36, FOXD3, BMP2, ERC1, PF4, JMJD6, PRKAA2, PRKACA, IRAK3, SATB1, BMP6, EOMES, ROCK2, DDOST, RAF1, MLX, CHADL, GPER1, HNRNPK, CASP3, MEF2C, PARG, MYC, CCR2, HGF, KHDRBS2, GNB1, MIF, STAT5B, YOD1, SAMSN1, RAP1A, CSF1, PDX1, APP, HUWE1, NEK2, FOXL2, ARHGAP21, GNAQ, IL17A, CIP2A, DCAF1, PIAS1, TAF7L, PPP5C, CEBPA, ICOS, SMAD3, USP42, SMARCA1, IFNAR1, KLHL21, ACVR1C, RNASEH2B, ATF2, PHF1, PIK3CA, NRG1, EFNA2, RNASEH2A, KDM3A, TAF3, IL5, JAG2, MACROH2A1, FOXN3, NR1H3, NPAS2, BAG3, CREB1, ADAM12, MAP2K1, LEPR, EIF4G2, IRS2, SLC25A4, TOPBP1, MAPK7, PFKFB4, RAE1, NCF1, CHRNB2, EFNA4, DUSP1, PRLR, WNT3A, SOX17, LMNA, HIC1, MECP2, GSK3B, GCGR, TBK1, TRPS1, SH2B3, PPP1R14B, NGF, IL1B, HDAC4, INSR, PTTG1, NFE2L2, PTGS1, GNB2, PTEN, LIPE, HRAS, SRF, USP28, ELOVL5, RPL22, FMO3, ACOT13, ELK1, PER2, TGFBR2, CDK5R2, NCSTN, CYP2E1, IRF8, ESRRB, TLR3, HBEGF, CGA, PRCP, FOXG1, NFKB1, TP53INP1, NOX4, IFNG

Column: 41467_2023_42056_MOESM4_ESM.xlsx-S10-Upstream_Regulator
Caption: time of sampling as the biggest factor separating the samples (Fig. 4b). Analysis revealed **1**  Supplementary Data 1 to 12
Genes (1164): RBM39, PFKFB2, HNRNPU, UPF1, ZC3H12C, GLI3, SMAD4, PNPT1, PPP1R1B, FES, SMOC2, HSPG2, LRP8, CDKN1B, AGRP, ERG, INHBA, FOXP3, ZBTB16, TCF3, MTOR, AP1M1, SMAD6, DIAPH3, GNB1, HTRA1, FGF19, LBP, IKBKB, MTA1, SEMA7A, MATK, JUNB, PPP1R15B, HNF4A, TEAD4, PPDPF, ID1, DDX17, TGM2, BLNK, CNR1, PDGFB, LEPR, SPRY2, DICER1, TGFA, MYC, CHADL, PDX1, EEF2K, ADIPOQ, LOXL1, ZBED6, ESRRA, GNAS, S1PR2, TCF4, ATP8A2, AIRE, DCN, ADAM9, LGALS12, RHOJ, NOS3, IL17RD, WNT10B, APC, CCR2, MESP1, SRPK3, NR1H4, KLKB1, FGF8, GPR15LG, CA4, IRS2, ITK, GFI1B, TFEC, AICDA, PRKAA2, PML, UBE2I, PHF6, SMURF2, H4C2, RGS2, PPARD, RBL1, HTR4, BANF1, SOX11, RUNX1, DMRT1, PTGER4, VASP, MEF2D, FOSL1, GRSF1, IL13, COL1A1, DEPTOR, GAS2L3, GLI1, HMGB2, USF1, PRKAR2B, IDH1, NF1, RBM20, MRTFA, APP, CASR, CREBZF, LDLR, S100A4, MKNK1, THRB, PTPN11, EXOC7, ANK1, DDR2, ZFP36, INHA, EHF, SOST, PSMB11, RXRA, KLF5, CYBB, VEGFB, TCF7L2, NOTCH2, PRMT5, MRPL52, RETN, AGPAT2, IGFBP6, DUSP11, NTF3, GAST, IL15, DNMT3B, EIF2A, TAFAZZIN, MLX, CXCL8, PTGS2, IL2, FGF1, PRKCB, MYOD1, SIRT6, MAPK3, CCN5, KCNK9, PPIE, METRNL, AZGP1, RORC, IFNAR1, ELK3, FICD, GPR55, MYO6, CSF1R, PSMD6, RASSF1, PRCP, SIX2, GNE, RORA, CSF1, IL10RA, ACOX1, THAP1, ME1, VTN, MAPK7, INSIG1, TFAP4, NGF, RHAG, MEF2C, GFI1, RCE1, PROCR, NOS2, MYB, DACT1, EMC2, NPPC, POU2F2, GNAI2, ESR2, BUD23, POLR2M, PAGR1, MAPK8, MET, CPT1B, ALDH1A1, PTCH2, PSMC4, TBR1, NCOR2, TNIP1, PSMD8, THRSP, FOSL2, KLF3, CLEC12A, PLCG2, ADAM10, RBPJ, MZF1, PER3, ROCK2, STEAP3, FAT1, NR1I2, LAS1L, NUDT6, SLC15A4, ACTN4, CD82, NEUROG1, TAL1, S100A8, ELK4, EIF6, CTNNB1, GABPA, TIMELESS, ELANE, TET2, CHRM4, OLIG2, SMARCB1, PIK3CA, EGFL7, MC1R, EZH2, KLF11, ELF4, DLST, TP53, GNRH1, GATA6, DYRK1A, SIRT1, WNT3A, PRDM5, CARM1, MYOF, NFKB2, ETF1, YIPF6, NKX3-1, TNFSF14, EGLN1, DUSP1, ASAH1, HOXA9, PRKAG3, FOXA3, EPOR, USP22, KLHL9, GATA4, LDB1, CNTF, SP3, NCR2, RND2, COP1, ARRB1, TLR2, CREM, ACSL4, GH1, HSD17B4, NPSR1, PRNP, NR3C2, NPR1, UCP2, JUN, DNASE2, RET, FBXW7, USP37, DIXDC1, HDAC4, S1PR3, PKD1, INPP5D, AXL, SPAST, CD3E, BACH2, PTP4A1, VIRMA, F2, NKX2-1, AHCY, TSC2, HMG20A, SDC4, SS18, ATXN3, FFAR3, TRIB3, LGALS3, NFKB1, FAF1, RYR2, CDK11A, DDX28, NFIA, INS, HGF, NPM1, BRAF, EVL, PF4, MBD3, ARNT2, PIK3R6, HBEGF, CD164, GYPA, IL4, PER2, CXCL1, PCGF2, PTGS1, UTRN, NPAS1, NRG1, EIF4E, FOSB, TCIM, IL33, POLG2, CDX2, STAT3, HMGA1, OLR1, FOXC2, NFKBIZ, EVA1C, STAT1, ITGA9, CUX1, ETS1, LTA, CHRM1, TRPS1, HNRNPH3, CD28, ACADL, PRKCA, PAK2, DOCK8, MAPK1, MEMO1, KITLG, NR5A2, CCL18, PNPLA2, G6PC3, PSEN2, SLC2A11, SIM1, S100A9, ZC3H12A, TMC6, AGT, PRKCE, EIF4EBP2, CCND1, DSP, AXIN1, ANXA1, FST, G0S2, MECOM, BTNL2, INTS11, DRD2, CHMP4B, PTEN, PTPRJ, LHX1, NOTCH1, WASHC5, ID2, CD177, PARP1, CALCA, SETD2, TASL, FOXO4, IGFBP2, AKT1, MSC, FGFR2, ZBTB1, PRL, TCF12, PER1, EIF2AK3, NCOA3, DAB2IP, ADAMTS12, LRP6, NPC1, TPPP2, HNRNPK, GYS2, SHOX2, CEBPB, NMU, SPI1, RCAN1, PTTG1, SCGB1A1, GSTP1, ZNF395, ST13, SBDS, GRIN3A, TNFSF12, FASN, PGK1, TP63, TBXA2R, PTGR2, ARHGAP31, PIAS3, ITGA4, NOX4, CBX2, TFAP2A, F2R, YY1, RUNX2, NXF1, CSF3R, NBR1, TLR4, TWIST1, KAT7, ESR1, TGFBR2, BMAL1, RNF20, NRAS, TNFSF10, KCNE3, HLF, SATB1, LPIN1, PRKD1, MESP2, LMNA, TNFRSF9, CITED2, KDM5B, PSMB4, PAX3, GPS2, HRH3, CRTC1, GTF2H2, IGFBP3, GPR174, DDIT3, LEP, MUC1, PLA2G2E, ANGPT2, TPH1, F10, NSD2, GNB2, IDH2, WDR83OS, CYP2R1, TGFB1, CD40LG, NFATC2, CTF1, GRB14, BRD2, CLOCK, LGR4, STS, CAMP, AGER, SP1, PTGER2, CXCR4, SNCA, HDAC1, SF3B3, TAF6, BCL3, MYOCD, SMARCA4, GATA2, PRLR, EPAS1, CLU, PSEN1, TNFRSF6B, SASH1, WNT1, NLRP12, FANCC, NRIP1, TRIM28, ENPP2, JADE2, SOCS1, ZFPM1, GATA1, ATF2, PLK4, HCAR1, AHR, TNFSF11, BHLHE40, TFAM, KLHL13, IL1R1, SLC17A6, EDN1, SLC4A1, IHH, FAM3B, KRT71, KDM1A, TLX1, SNAI1, OGA, KLF6, PIN1, MIF, POFUT1, YAP1, ACSBG1, ANXA2, ERBB2, DGKE, COMMD9, JMJD1C, DSCAM, JAM2, DDR1, KAT2A, CBFA2T3, DLK1, KLK5, GCG, IL18, CREB1, CSF3, NUP133, NCOA5, RHO, SLC7A5, HNRNPL, CCNC, SMYD3, PPP2R2A, PCK1, HDAC5, CRY2, LRP5, H2BC17, CCN6, DIO3, CCL2, HOXA7, RELA, RAB2A, ZHX2, EGR3, PPARG, ATXN2, ACSS2, CBFB, GPBAR1, GKN1, IKZF1, PCYT2, KLF15, TRAF3IP2, BAG1, ANGPTL4, C9, AREG, ZMPSTE24, NFKBIA, IKZF2, EMC6, HSPA9, SFTPA1, ZNF24, KLF2, ADAM17, CEBPE, NFE2, USP33, ADRA1A, MTA2, PTPN1, PPARA, CHMP4C, NFYB, ATOX1, CCND3, MEX3A, IL7, PPARGC1A, NPAS2, NGEF, NR3C1, ILK, BMP2, PPP5C, MBIP, RHEB, ZC3H14, ASCL2, MAPK9, TP73, GLI2, AQP1, MEF2A, BMP4, MFAP5, PRKG1, IFI16, SOS2, PTPRCAP, ACVRL1, PEBP1, FLI1, ITGB1, PXDN, PFKFB3, TGFB3, TDRD9, TLN1, KDM7A, NR4A1, EFNA1, BIRC5, BTG1, CYP1B1, B4GALT5, IKZF3, ADAM12, SMAD3, POU2F1, VDR, CSF2RA, NANOG, IGF2, FGF21, GDF5, RHOA, CX3CL1, SOX2, CELA1, HSF1, IL5, IRF4, CCAR1, EIF4EBP1, DNAH8, FFAR1, PSMC3IP, AMH, RARA, NFYA, SDHB, IL3, MED1, P2RY4, JAK2, TFRC, MDM2, LMNB1, SMPD3, SSBP3, USP19, GDF2, PPP2CA, ISX, SELENOS, MED13, GCK, P2RY6, OTUD6B, HSF2, RYBP, TMEM139, MAFB, LPL, KCNK2, KMT5B, DYSF, UCHL3, TG, NRXN1, NCOA2, NUCLEOLIN, FOXO1, NCSTN, SYK, IPMK, HFE, PRKAA1, IL6, HCRT, EN2, EGR1, HIF1A, MYD88, TNF, SLC22A3, S100A14, WFDC1, HRG, MED4, PRSS2, POMGNT1, HSP90AA1, NEDD9, RANBP3L, P4HA1, UCP3, CDK2AP1, SMAD7, GPR4, PGF, PIK3R1, EPO, STING1, BRCA1, GRB10, CD40, CFL1, TIMP3, NCOR1, ROR2, TBK1, RGS4, PTH, CDK9, SPOCK1, FGF10, TREX1, PPP3CB, PMM2, SCAP, TGFB2, ADAMTS7, ERF, TGS1, SREBF1, TSC1, OXT, XDH, TREM2, UPF2, FSHR, REN, CCAR2, THPO, CABIN1, EP300, RASGRF1, PTPN9, PSMB7, IGF1, GSE1, WT1, NFAT5, MDK, NR1H3, SSBP2, GATA3, PRDM16, EPHB1, KIT, SOX4, IRF8, KDELR2, HRAS, TBX5, KDM8, RAB27B, TNFRSF1B, MAPKAPK2, SUN2, ADRA1B, FOXO3, CHUK, ALOX15, CA1, LLGL1, IRS1, BMP10, NR4A3, DACH1, LIPE, NPFF, PLAU, EDNRA, LEF1, MERTK, CRY1, GCM1, IL21, AR, MAPKAPK5, DNMT3A, CCDC47, COMMD5, S1PR1, KLF1, SAA1, LIF, ATF4, ERBB3, NCOA1, ESX1, GP9, FGF2, SKIC8, EXT1, BRD4, ATP5IF1, PTPN6, SUMO2, PTK2, NREP, E2F1, CNOT3, SERPINA12, TLR7, SALL4, IL1B, BTRC, ADAP1, FSHB, CHRM2, PABIR1, LMO2, TCF15, EIF2S1, FTO, BMP6, PRKDC, STAT6, ELAVL1, MARK1, EBF1, STAT4, TSHR, MAP2K5, ICAM1, TICAM1, MEIS1, HDAC8, FOS, EGLN3, IL7R, IFT88, NFE2L2, CIP2A, ADRB3, RAF1, OSM, KAT6A, FMOD, SFN, HMOX2, PAX5, PLAUR, ZG16B, DNER, HOXA10, CISH, ACKR1, PRKACA, NR1D1, UCP1, GNA15, CSF2, SV2C, FAS, CDK19, ITGB6, CD44, RARRES2, SRF, IL17RA, DMD, MRTFB, MAP2K1, PLEK2, PRMT1, PTN, CLEC10A, KCTD10, BORCS8-MEF2B, PRKCD, ZSCAN21, NRG2, INSR, ITPR2, CREBBP, TAF4B, FANK1, IKBKE, ATP2B2, MAPKAP1, VCAN, SNX1, COLQ, SCD, IL22, NPY, BMPR2, PIK3R5, THRAP3, HDAC9, SMARCC1, TREM1, SLC2A2, KIF21A, ELL2, PTPA, P2RY2, APOE, QRFP, RXRB, TBX2, BRD1, EPHB4, NR4A2, KRAS, CHKB, TOP2B, SPIB, GP1BB, CMKLR1, ZNF184, CEBPD, MAPK8IP3, RPTOR, NKX2-5, GPER1, CD38, ID3, BMPR1B, FKBP10, LILRB1, GNAQ, ASXL2, CD24, CYFIP2, CDKN2A, PGR, PGAM5, TNFSF13, CHST15, SRD5A2, PPP2R5B, TNFRSF1A, UBAP1, CEBPA, PPIF, SGPP2, CDK4, NKX2-3, ZNRF3, NFIX, ERCC2, CTSG, HOXA3, BIN1, MAP3K8, NR0B2, FAM13A, TINCR, IKBKG, CDK14, IGF1R, PHEX, RRP1B, ELOVL5, CYP2J2, KRIT1, EIF3E, USP20, HELLS, PIK3AP1, FEZF1, E2F3, GON4L, NUP107, PSMA2, LYL1, VEGFA, BCOR, FLT3LG, DCLK1, EPHA2, SLC9A1, PROC, ADRB2, UTP3, EIF2AK4, NRG4, AKAP13, ZEB2, TNFSF13B, BSCL2, MYADM, G6PD, LTBR, CXCL12, GLIS1, PHF2, ELOVL3, CCDC3, NFYC, IL17A, IFNG, ADRA1D, PCSK9, BMX, MAS1, BMP7, SQSTM1, ETV5, GPRC6A, MAPT, LAMA4, SMAD5, ASXL1, RNF7, PSMC5, MAPK14, EIF4G2, NUPR1, IL1A, FAM120B, COMMD3-BMI1, TBC1D1, EOMES, POMC, MYOC, TLE1, IL6ST, NFATC1, PTPRE, TCL1A, DNAJC14, PRDM1, KDR, MGAT3, SLC2A10, ZYX, FKBP5, EP400, EGF, BTK, APOC1, SYVN1, KLHL5, KIF1B, ATIC, GFRA1, TCF7L1, FBN1, CXCL5, GP1BA, SAMSN1, APLN, SPARC, RSPO2, STAT5A, BCL6, DDC, PPP3CA, ARID1A, SFRP1, RIN3, TMC8, RBBP7, EEF1A2, EHHADH, MMP12, RUBCN, THRA, OSMR, AHI1, NQO1, RB1, SMARCA5, GNA14, TXN2, NTRK1, IL2RG, HIPK2, SERTAD2, PLA2G4E, VSNL1, CYP19A1, IL10, HTT, FLT3, ALDH1A2, RETNLB, SRD5A1, STAT5B, RPL13A, STK11, ARHGAP21, IL11, MMP9, H2AZ1, KIF26A, PC, ISG15, MGAT5, ITIH4, BDNF, DIO2, WNT11, CAPNS1, MEN1, GJA8, MECP2, EGFR, CGA, E2F7, MED14, TIAM1, MLLT3, LCK, RNF141, CIDEC, PMP22, FBLN5

Column: 41467_2023_42056_MOESM4_ESM.xlsx-S12-Upstream_Regulator
Caption: time of sampling as the biggest factor separating the samples (Fig. 4b). Analysis revealed **1**  Supplementary Data 1 to 12
Genes (1124): PABIR1, BATF2, UBE2I, SELP, NRXN1, KLF2, LY6E, GABRA2, PDCL3, EFNA4, DRD2, NELFB, ETV5, IRF3, AHR, TCL1A, CD40LG, MAP3K3, POU4F1, BMP6, TCF4, OSM, FBN1, NSUN3, LY6K, PIK3C3, MAPK8, VIP, MLX, CDH2, PDLIM2, RNF187, B9D1, CAMP, STS, IGBP1, SEMA7A, HSF1, IRF6, VHL, GRB10, FOXO1, TRAK2, EEFSEC, BRAP, GZMB, SFTPA1, BCL2A1, SMC3, AZGP1, SPIB, USP37, YAP1, STAT2, IL33, ADA, PTGER4, TCF3, PPARD, ALOX15B, FICD, KLHL21, FECH, SLPI, ZBED6, FOXO3, NRG1, TFAM, LGALS1, TREM2, PPP3CB, GPX1, IKZF3, TLR3, TET2, IL10, FRMD6, TGFB3, SIX2, CPB1, ISLR, EGF, ATF5, PRKCB, JAG1, KAT2A, TUG1, CLK4, IKBKB, RHO, RASSF1, ADRA1B, FANK1, KMT5B, POU2F2, STAT3, RFC4, GSE1, APP, PLAU, CEBPD, ME1, IGF1R, CLOCK, S100A8, PRLR, SH3TC2, SPRY1, ABCG1, SMAD4, IDH1, APLN, RUNX3, UCP1, IL13RA2, ERBB3, FBXL17, FSHB, DNMT3B, AMOTL2, MBTD1, BCO1, CSTB, CEACAM1, CRY2, PLCG1, GFI1, LHX1, BCL6, CIP2A, GTF2H2, TLR4, CDK19, OGA, PARP14, CREBBP, JAKMIP1, TRPM8, SOCS1, PF4, KDM5A, TWNK, PRKAG3, INHA, BUD23, NFIB, PRKCI, ELF4, NKX2-5, TRIB2, TREX1, LGI1, MRTFA, PPP1R9A, KLHL13, NODAL, HHEX, COL14A1, MEN1, IRF2, CXCR3, NCOR2, DCC, CHADL, TBX5, NFKBIB, H4C2, ASTN2, PAK2, NR3C2, ESRRA, P2RY2, MSTN, ATF7, MED14, PTGS2, LAMA2, ENG, SIN3A, AR, DCX, LEP, TAF4, MAP3K5, FSHR, STAT4, BMAL1, IPMK, TEAD3, CLEC10A, LSM10, SRD5A1, EPSTI1, SBDS, VSIR, PTH, RTN4, NOTCH3, DDIT3, RNASEH2B, TMPRSS4, ADRA1A, PER3, DNMT3A, EGR1, ELAVL1, RAC2, EPOR, BTG1, CEBPA, CKAP4, HAVCR2, RNPS1, TPM3, ALOX15, TSPAN5, SLC2A2, CSF1R, MYCN, FKBP5, PSMB8, MRPS18B, MAPK14, PRKCA, IFNA2, JUND, IL4, HMOX1, PRKD2, LATS2, BLNK, PAGR1, DAP3, PDYN, DIO2, EPHB4, PPIF, PTGS1, SREBF1, GNAS, INSIG1, SFRP2, TEAD4, LRPPRC, HRG, IL6ST, RAD21, GDF9, EHF, ZFHX3, TSPAN17, PDGFB, CSF2, SDC4, TSPYL5, NOX1, DYSF, RIC8B, JAK2, REG4, IL27, IL10RA, NR5A2, PDGFA, LIPE, CD200, HRH3, ALKBH1, IL1A, KCNK9, EZH2, RXRB, HGF, FFAR1, IL1RN, NRAS, IGFBP2, KCNJ10, GATA1, SLC6A4, HFE, MYF6, ARHGAP35, YBX3, PSAT1, EDN1, TGFB1, HNF1B, ARNT2, EBF1, GDF2, MAS1, PRMT1, TIMELESS, CHAF1A, PRKCD, CCAR1, FOXM1, TNF, PRNP, FGFR2, MCM8, ADAMTS1, GAN, RHEB, SOD1, POR, HNRNPU, SDHA, TLL1, SLC16A2, TSPAN14, TFPI2, BRIP1, ZBTB16, IRF7, TM7SF2, ZFP57, PPP1R14B, TNFAIP8, FOXP3, PDX1, HSD11B1, ID2, DSCAM, ETS1, YARS1, MYD88, NLRP12, SLC17A7, GNRH1, NPAS2, F2RL1, CLPTM1L, CITED2, MAP2K2, GRB14, ACKR2, MECOM, CTNNB1, PFKFB2, ID1, TERF2IP, EPCAM, TFAP2B, CLU, ADIPOQ, NUPR1, PRCP, BRD4, MAP2K1, TGFB2, TNFSF12, PIK3CA, CNTNAP2, COX4I1, GMNN, EP300, FA2H, NOSTRIN, CSNK2A1, USP19, FAAH, EIF4G2, STING1, ZFP36, ZMPSTE24, EFEMP2, HBP1, BMP10, POLRMT, NR1H4, RXRA, NCOA2, SP3, ASXL2, ITGB3, MECP2, C1QA, STAMBPL1, LEPR, BIRC5, BMP4, EIF2S1, FOXF1, BMP2, DHTKD1, ADGRE2, HTRA1, AGPAT2, TICAM1, SOX9, NEDD9, SMPD1, WSB1, ZBTB20, SEL1L, TPH1, THPO, SQSTM1, LMO2, FUT8, PRKG2, VGLL3, FGF4, MYB, EIF2AK2, BRMS1, TAS1R3, MAP3K8, MAP2K4, PSMB9, EIF2AK3, CD200R1, AKT1, ADORA2A, HMGB2, LPL, EPO, INHBA, CHKA, SFN, KCNN4, ZNF710, ISG15, ISL1, TMEM184A, NR1I3, MLYCD, DMP1, SGPP2, SGTA, NSD2, APOE, ULK1, MEF2C, ZEB1, PNPLA8, CSRP3, GDF11, KCNIP3, GLI2, CSF2RB, TP63, BLVRA, MAPK9, PNPLA2, BMP7, COMMD1, PTCRA, GRN, JUN, CXCL12, CYB561A3, NKX3-1, CRH, PTX3, FOXL2, UGDH, LHX2, ACSL5, CRY1, FGF1, CCN2, TNFRSF1A, MAPK12, NCSTN, XDH, POU3F1, GABBR2, ESR1, CYP2E1, KITLG, SMARCB1, AHCY, NGEF, SALL4, MTF1, IGL, AMOTL1, TGFA, BRD2, KDR, GAS6, SRF, F7, HMG20A, CDK5, RPS6KB2, PROX1, NR1H3, MED1, TRIB3, BACH1, MYH7B, MKNK1, PHF20L1, LDLR, PNPT1, RETNLB, MRPL14, KDM4A, TNR, MYOC, IRF9, USP8, BTK, FOXO4, ADCY7, TCF7L2, MTOR, QKI, HOXB5, RB1, IFNB1, PTPA, ATG7, GRM5, SEMA3A, TET3, ST8SIA1, PARP2, CSF1, IKZF2, RNASEH2A, ATP8A2, ASF1A, GNA15, TSPAN10, PTP4A1, CLEC4G, REG1A, MAPK7, CCR2, ERBB4, HPSE, F10, PDGFC, PLG, IKZF1, FADD, TXNIP, DLL4, PPARG, NR4A3, MAFB, SIRT3, PRMT5, TFE3, TARDBP, IGF2, ACVRL1, IFT57, HMGA1, HGS, CREBZF, NKX2-1, PSMB11, MYOD1, SLC6A3, SLC25A12, RNF20, PIAS4, DMD, RRAS, KDM4C, IFNGR1, KLF15, IL25, ERG, ERMN, TEAD2, SUMO3, SNAI1, HOXA10, CLK1, ZFPM1, ITK, FGF2, MACROD1, FSTL1, CREM, DLX1, IL18, CD99, NPM1, KLKB1, TUNAR, MMP9, STK11, UCHL3, THRAP3, JUNB, AHI1, DDX25, GH1, PLK2, IGFBP3, GCG, SART1, PTEN, NPC1, NFE2L2, CHRM3, SOCS3, GLI1, ZBTB10, RHOC, B3GALT1, KRT17, NSUN6, IGFBP5, TP73, KLF4, IL5, BTNL2, IRS1, ITPR2, CDKN2A, VEGFA, NOTCH4, NOCT, AGER, EIF2AK4, DNAH5, ZNF407, SNED1, RPTOR, MMP1, EFNA5, TSC2, WWP1, EED, ESR2, CHUK, SCGB3A2, BRCA1, JAK1, ZNF606, CCL11, STIM1, FAS, APOL1, EBF2, ADRA1D, S100A9, SIRT4, GRM3, ARNT, TP53, GPR174, ATF4, GPER1, VWF, SMARCA4, NEUROD6, SLC10A1, BORCS8-MEF2B, GNAQ, RNF7, OSMR, LAMB2, TCF7L1, CPT1B, STK40, TNFAIP2, LAMC3, PPARGC1B, VPS45, FBXW7, EFNA3, PXDN, NAB2, IL1R1, VIRMA, ATXN7, PCYT1A, AGTR1, TAC1, CNOT3, RBM20, ADCYAP1, BCKDK, SCD, LPAR1, ALKBH7, THRB, APOA1, IGFBP1, TFAP4, NKX2-3, MRTFB, MFAP5, SATB1, CEMIP, PARP1, NKX2-2, ITGAV, FGF19, BARHL2, DHCR24, POU2F1, IFI30, ONECUT1, OSCAR, MAFG, ILF2, EGR2, PRKCZ, PRKACA, USF1, FANCC, YY1, ZAP70, PER1, ILF3, VIM, IHH, WNT5A, TNNI3, DICER1, TREM1, FGF7, CSF3, RARG, IL11RA, PGK1, STEAP3, EXT1, NFAT5, BCO2, YOD1, LIF, SMAD1, DIO3, SHH, ARID1A, FGD3, ZNF217, DACH1, HTT, IL17A, HOXA4, CELA1, TGFBR1, KDM1A, FOXA2, CNOT6, EIF4E, SIRT1, MAPK1, NOTCH1, RBPJ, MEF2D, BDNF, TGFBR2, GAL3ST1, SOX1, PPARA, PLCG2, SOX17, TLR9, TLR7, ASXL1, SETD2, NFKB1, NOS3, SERPINF1, PI3, DLK1, CD3E, PLA2G6, ADRB2, MST1, RELB, WNT1, IL2, GJA8, SP100, S1PR4, INPP5D, KIRREL1, PTHLH, CDHR1, WWTR1, NGFR, ERN1, MALSU1, SOX10, SOX4, F2, ADAM12, KLF11, ID3, HNRNPH3, IL15, CHMP2B, DMRT1, REN, AIRE, CD160, IL1B, SOX3, ELF2, KRT3, MAP2K6, DTNA, HAS2, MYOCD, CD274, RARB, LDB1, PLAT, AIMP2, SMPX, SAT1, ST8SIA4, IL13, VEGFB, SMAD7, TAB1, LRP5, STAT5B, CXCL8, TNIP2, ALDH1A2, ITGB1, COL18A1, CREB1, ERBB2, FGF3, GNB2, PRL, NCOA4, PSEN1, BAP1, NGF, SAFB, ADAM10, CRIP1, RBP4, FAM3B, CNTF, KCNE3, ROR1, HIF1A, ATM, KDM3A, MACROH2A1, YTHDF2, FKBP10, MRPL12, PER2, HDAC5, FAM13A, BCL3, PLP1, HDAC4, F2R, AIP, PRKAA1, STAT5A, GRIP1, RXRG, SLC2A4RG, IRF4, ANGPT2, HAND1, ACVR1C, MYRF, GFAP, MAX, MPZ, AKT2, STAT1, LMNA, CCL2, INSC, FOXA1, EOMES, CNPY3, SPI1, TRAPPC9, SLC13A1, SNTA1, KRAS, EEF2K, ZBED2, GUSB, MET, SIX1, CAMK4, ARRB1, TSHZ3, GATA2, RAF1, WNT3A, PCBP2, GNB1, TRAF3IP2, GNA14, DNASE2, CCN1, SIN3B, NR3C1, IRF8, CEBPB, HSPB7, ZC3H12C, C3, PSMC3IP, ALKBH5, MAPK8IP1, NAP1L1, LONP1, MAVS, CASZ1, FOXC2, ST13, RAPGEF3, PDE1C, MAFK, EIF4EBP2, HNRNPA2B1, FOS, PRKAA2, SNCA, SMARCC1, YBX1, VTN, LYL1, SOAT1, GSK3A, GATA4, RIN1, MAPKAPK2, CASP4, BID, MYC, ATG5, MAP3K1, HEMK2, NFKB2, NFATC1, SFMBT1, TIFA, WT1, CD44, PSEN2, SETD7, RGS2, PTPN1, SMAD2, PTPN11, EPHA2, KIT, SMARCA5, TCF20, CCN5, SOX2, B4GALNT1, MMP2, IFNAR1, IGF1, HAVCR1, DUSP1, LGR5, PFKP, AQP4, TFRC, RUNX1, CDKN3, KRIT1, GJC2, THRA, BAG1, MNT, RIGI, SELENOS, BPIFB1, ATG16L1, MYL2, TWIST2, IKBKG, HSPA5, ATF2, TEAD1, GAPDH, CLTC, NTRK3, IFNG, PGR, CD38, HMGCR, ACOX1, HDAC9, RETN, AGT, TCEAL7, TIMP1, PTS, GSTP1, SIM1, NLRP3, NFASC, NFKBIA, RBM25, MEF2A, RELA, TCF12, CTF1, EN1, HDAC2, AMOT, SNAP23, REST, FLI1, INS, CDC73, CD40, PCSK9, RGS4, BSCL2, MAOA, CTSG, RET, ETS2, IFRD1, SCARB1, PROCR, MAPK3, PTPRB, TAF4B, CSF2RA, KLHL9, IRAK4, NFATC2, DSCAML1, ADIPOR1, HSPG2, MAP3K12, KLF5, CALCA, HDAC6, CX3CL1, HLX, ZC3H12A, PIK3CG, MAPT, HDAC1, NOS2, CCL5, HNRNPK, RAG2, LLGL2, ETV2, SMAD3, SP1, TLR2, ANGPT1, HRAS, HSF2, FMR1, NCOA3, TNFSF10, PRDX6, TSC1, IL6, MED28, PHF6, PPP5C, PROK1, ATP7A, PRKCE, TSPAN15, SOX8, TRH, GJB6, VCAN, KLF6, STAR, HOXC6, PDCD10, DHX36, BHLHE40, MIF, MYO6, PKD1, TNFSF11, NR4A1, TPH2, CYP19A1, HAND2, AGTRAP, IL11, TAFAZZIN, IGFBP4, INSR, ATN1, SERPINE1, SGK1, GIP, STAT6, SYVN1, CLDN7, GLI3, PTGR2, EPAS1, SUMO2, HSP90AB1, OLIG2, RAD51AP1, TFAP2A, EGFR, ITGA11, TBC1D1, NR4A2, EBI3, TMEM231, EZR, DGCR8, FTO, NFATC3, PPARGC1A
